Paper: PMC5260050
Source: Rummagene, which extracts columns of genes from supplementary tables. Genes are given as human symbols even where the study used another organism, and not in the table's order.

Column: 13075_2016_1212_MOESM1_ESM.docx-1-Gene_symbol
Genes (82): LRRN3, INSC, BASP1, VCAN, CPEB4, ANXA3, GADD45A, IRAK3, CPD, YOD1, FKBP5, PGLYRP1, TNFAIP6, CALD1, YBX3, PF4V1, ALOX15, PROS1, TET2, MIMS2, ALPL, DEFA4, SOX6, TCL1A, REPS2, IL1RN, MCTP1, MMP8, LCN2, MS4A4A, MAP2K6, CA1, CD274, CRISP3, CYP1B1, BPI, F5, LIN7A, XK, MCEMP1, ITGA2B, SULT1B1, FCRL5, PBX1, VNN1, LTF, ARG1, MMP9, OLFM4, SLC14A1, MARCKS, TMEM158, GPR84, HLA-DQB1, WDFY3, PLXNC1, PFKFB2, FECH, ARHGAP6, ANKRD22, CACNA1E, EGF, CD177, PLBD1, CEACAM8, OSBP2, SPX, CLEC4D, HIPK3, SNCA, SOCS3, HP, SHOC1, ITGB3, SLC8A1, ARHGEF12, DSC2, TDRD9, KCNH7, THBS1, MYL9, RNF182
